Gene lists read by software from the paper's tables and supplementary files (Rummagene). Names were converted to human gene symbols, whatever the organism studied; row order is not kept.

Genes (25): ETS1, PAX3, ID4, MEIS2, CDH6, SOX9, TFAP2A, MYBL1, FOXC2, TNC, FOXD3, PCDH9, HOXA2, RHOB, KLF4, SOX2, NANOG, SNAI2, DMP1, B3GAT1, SOX10, MSX2, NFIC, MYC, DSPP
Column: mmc1.docx-0-Gene_name
Caption: Multimedia component 1

Paper: PMC8897656
